Paper: PMC9889346
Source: Rummagene, which extracts columns of genes from supplementary tables. Genes are given as human symbols even where the study used another organism, and not in the table's order.

Column: 41398_2023_Article_2320.nxml--Gene
Caption: significant differences between participants with a history of childhood adversity and control participants in 6**1**  Proteins differentially expressed (up - and downregulated) in participants with a history of early adversity before and after stress exposureCellular componentELANECR1MT-CO2S100A11AZU1RPS5SUN2TUBB8RPN2COX6 CBANF1NPM1VDAC2SQRDLTMED10KCNAB2RHOA; RHOCARL6IP5RPS13DDOSTMGST3NDUFS1COMTATP5HSSR1SLC25A3FLOT1SACM1LCYC1S100A4ATP5F1GPD2EFHD2IGHA1
Genes (31): ARL6IP5, ATP5PB, ATP5PD, AZU1, BANF1, COMT, CR1, CYC1, DDOST, EFHD2, ELANE, FLOT1, GPD2, KCNAB2, MGST3, MT-CO2, NDUFS1, NPM1, RPN2, RPS13, RPS5, S100A11, S100A4, SACM1L, SLC25A3, SQOR, SSR1, SUN2, TMED10, TUBB8, VDAC2
